Paper: PMC10902752
Source: Rummagene, which extracts columns of genes from supplementary tables. Genes are given as human symbols even where the study used another organism, and not in the table's order.

Column: Supplementary_Data2.pdf-8-GeneList
Genes (43): ADGRG2, RSAD2, ZBTB41, TIAM1, ZNF367, GATAD2B, KLF3, SPRY1, RAB6D, PAN3, GID4, FGF18, CASKIN1, PLEKHA1, PLAG1, VCL, YOD1, IL12A, MALT1, KDM7A, FASLG, PRDM11, SCML2, SKP2, STAT3, CREBRF, MBNL3, TGFBI, PBRM1, OSR1, RALGPS2, PELI1, KRIT1, SKI, CCL1, PDCD4, PPP1R3B, YAP1, GPATCH2L, BCL7A, RBPJ, NKIRAS1, FAM13A

Column: Supplementary_Data2.pdf-8-GeneList_1
Genes (43): MPEG1, G2E3, GYG1, GABARAPL1, TP53INP1, MYBL1, FOS, OLFML3, MARCHF1, TSHZ3, ASAP2, RPS6KA3, ZNF236, HIVEP2, E2F2, ZIC3, KANSL1, IKBIP, KDM5B, CSRNP2, MYB, MIDN, LCORL, TBR1, RGP1, TRAM1, CDX1, WEE1, TWF1, BACH1, TLE4, VMA21, TRIM32, VAV3, ACTL7A, IRF2BP2, LSM14A, DPY19L1, CARD11, ZNF652, CHAF1A, ZNF98, JARID2

Column: Supplementary_Data2.pdf-8-GeneList_2
Genes (43): PLXNB1, FUT9, TEKT3, KRR1, NLRP11, PRDX3, CACHD1, PEX12, STEAP2, EIF3M, PAN3, LPAR1, KLF12, BBS7, PLP1, LPIN1, SSR3, JUN, RDX, ADRA2B, DYNC1I2, DRAM2, NFIL3, PCOLCE2, JMY, HDAC9, ODAD2, UBE3A, NEXMIF, MYLK, BLID, TFAM, MMP13, ALX1, RIPK2, KLHDC1, SLC35D3, AIMP1, NPR3, VPS13A, H2AX, ZFYVE9, PNN

Column: Supplementary_Data2.pdf-8-GeneList_3
Genes (43): ITPK1, SCD, HS3ST5, UBE2J1, PAWR, CEP85L, AHNAK, SH3GLB1, ARL6IP6, ADAMTSL3, GCNT1, PTPN3, CELSR2, RALGPS2, GIMAP2, GNA12, ITGA3, RIGI, LRP2, ZBTB43, BCLAF1, GALNT7, SEC62, GUCY1A2, EVI5, C8orf76, RB1, ANKRD17, RAP2A, PCDH17, PAK4, NCOA1, CNR1, ADAMTS3, ATAD1, CD2AP, CALD1, PRKX, SDC2, CCDC88A, SLC7A13, C17orf100, G3BP2

Column: Supplementary_Data2.pdf-8-GeneList_4
Genes (16): ANKDD1B, ZNF425, FAM53C, LENEP, FPGT, GLRB, SCN3A, QTRT2, C12orf71, RTKN2, CREBL2, SLC12A2, PLEKHB2, ANTXR2, HECTD2, MRPS14

Column: Supplementary_Data2.pdf-8-GeneList_miR-
Genes (36): UPP2, DDHD1, BCORL1, ZNF540, CARD10, C9orf72, ZNF354B, SEC23IP, NEMP1, PLSCR4, ZNF652, NOVA1, PPP1R11, USP32, TDRKH, WWC2, GRIA3, BRK1, SRSF6, SORT1, POFUT2, EIF4G2, SIAH2, CD80, CXXC4, FBXW2, SLC10A3, TRAF6, MRS2, APPL1, IRAK1, NUMB, DCAF12, GDAP1L1, ZBTB2, ZNF649

Column: Supplementary_Data2.pdf-8-GeneList_5
Genes (33): VKORC1, PKNOX1, MGAT5, HOXA5, DCBLD2, PTPRE, CREB3L3, TNRC6C, IGBP1, TGFBR3, MAP2, JPT1, MED8, RHOBTB1, CSRNP2, XPO4, HK2, SPDYA, TNR, PTGER4, AVL9, RETREG1, KCNJ14, NDST3, DPYSL2, SNN, TBCD, MAGI1, COLQ, REV1, ACVR1B, ZSWIM6, ANAPC7

Column: Supplementary_Data2.pdf-8-GeneList_6
Genes (43): ANAPC16, SSTR3, PI4K2B, ZSCAN29, ZSWIM6, TTPA, KCNS3, NECAB3, IRF4, KLF13, DOCK3, KCNK10, VPS4B, BLZF1, ARID3B, MTF1, DUS1L, JADE2, ZNF543, SH3TC2, BMF, ACHE, GCNT1, SANBR, CYP24A1, NPL, LIPA, KCTD15, NUP210, ZNF704, STARD13, NIPAL4, PPP4R3A, IER3IP1, ENPEP, OSBPL9, RORA, SBNO1, NBEAL2, CGN, BAK1, TMEM135, FREM1

Column: Supplementary_Data2.pdf-8-GeneList_7
Genes (42): KCNIP1, ZNF584, GDI1, SMAP2, ZNF189, NEXMIF, TARDBP, CAP1, CTAGE1, ZNF763, PDXK, UBTD2, BRK1, ZFYVE9, ZNF559, UFM1, SEMA3A, CLRN1, ZNF439, PTBP2, GLP1R, KLHL32, ZNF426, RXRA, ZNF384, ZNF268, ATF6B, U2SURP, ZFP90, FAM237A, FAM120C, ZNF594, UBQLN4, ZNF367, FASTKD1, ZNF37A, XKR7, LARP1B, AGO1, SPEN, ZNF302, ZNF629

Column: Supplementary_Data2.pdf-9-HSD17B4
Genes (26): MPRIP, CCL20, NTF3, SPRY2, PPP1R3A, BTG2, PDZD2, RECK, KLHL15, FAM3C, BCL11B, UBE2D3, JAG1, CFAP300, SYT15, CPEB3, TIMP3, MAP3K1, GLCCI1, MEI4, SLC30A10, AKAP12, NFIA, LRRC57, EPM2A, ANGPTL5

Column: Supplementary_Data2.pdf-9-CSNK1G2
Genes (26): KLHL4, SEMA5A, ZNF860, SMAD2, TRAF3, SPRTN, RICTOR, C2orf80, ZBTB41, DYNC1I1, MED21, ZNF492, MAP3K7, MED13L, ATXN1L, UNC80, ZC2HC1B, UBQLN1, CSF1R, MITF, ZMYM2, SGK3, DET1, PLEKHA1, PALD1, ARID2

Column: Supplementary_Data2.pdf-9-SH2B3
Genes (12): SSX2IP, C5orf15, IRF2BPL, ATP5MC3, DCDC2, SNRPF, TAC3, CHST9, ENGASE, BMI1, KIAA0825, MAGEB6

Column: Supplementary_Data2.pdf-9-PHYHIPL
Genes (17): SLC39A10, PPP2R5E, C9orf40, NDUFB6, NUFIP2, LRRTM2, SLC12A6, UQCRB, ANKRD44, NR2E3, GOLIM4, NECTIN2, BCAR3, STAU1, LYRM2, PSG1, SINHCAF

Column: Supplementary_Data2.pdf-9-ETS1
Genes (26): SYDE2, ABHD6, MAPRE2, PRTG, DHX33, CDH5, KCNIP3, UCK2, VTCN1, OLFML2A, ATXN1, RAPGEF5, SLC37A2, BAP1, RBM20, MORC2, SLC35A4, NHERF4, SLC39A9, C19orf38, ATP10D, SEL1L, TMEM168, PPIL2, SEMA4B, LACTB
